Paper: PMC7233648
Source: Rummagene, which extracts columns of genes from supplementary tables. Genes are given as human symbols even where the study used another organism, and not in the table's order.

Column: ACTA-90-32.nxml--Gene
Caption: rarely autosomal recessive or digenic inheritance (28). Pathogenic variants in the genes listed in **Table 5**  Genes associated with various forms of arrhythmogenic right ventricular cardiomyopathyTGFB3RYR2TMEM43DSPPKP2DSG2JUPCTNNA3TTNDESLMNADSC2
Genes (12): DSP, DSC2, DES, CTNNA3, TMEM43, LMNA, JUP, PKP2, TGFB3, TTN, DSG2, RYR2

Column: ACTA-90-32.nxml--Disease
Genes (8): LDB3, PRDM16, MYBPC3, MIB1, TPM1, DTNA, TNNT2, ACTC1
